Source: Rummagene, which extracts columns of genes from supplementary tables. Genes are given as human symbols even where the study used another organism, and not in the table's order.

Genes (5): DAPK1, PRDM2, RASSF1, CDKN2A, SOCS1
Column: 12885_2022_Article_9481.nxml--Gene
Caption: of CML patients to imatinib and promoter CpG dinucleotide hydroxymethylation is depicted in Table **10**  Promoter CpG dinucleotide methylation of different genes in CML patients and association with molecular responseRASSF1WarningFailureSOCS1DAPK1RIZ1P16INK4AP14ARF

Paper: PMC9008925
